Paper: PMC5451770
Gene lists read by software from the paper's tables and supplementary files (Rummagene). Names were converted to human gene symbols, whatever the organism studied; row order is not kept.

Column: 1960965.f2.xlsx-Sheet1-Unnamed_1; 1960965.f1.docx-0-FACS_antibodies
Caption: Table S1: FACS antibodies.Table S2: IHC antibodies.Table S3: List of TaqMan gene expresssion assays.Figure S1: NC/MSC marker analysis for long passaged iNCMSCs (P4, P8).Figure S2: iNCMSCs expanded without bFGF sustained CD90 expression.Figure S3: The properties of human BM-MSCs in vitro.Figure S4: Immunostaining for collagens.Figure S5: Tumorigenesis of iNCMSCs after in vivo transplantation
Genes (6): NT5E, CD44, THY1, PTPRC, CD34, NGFR

Column: 1960965.f4.xlsx-Sheet1-Unnamed_1
Genes (19): LPL, TFAP2A, NGFR, SOX9, CD34, COL1A2, GAPDH, NANOG, CD44, POU5F1, COL10A1, RUNX2, PTPRC, ACAN, SOX6, SOX5, COL2A1, SOX2, FABP4

Column: 1960965.f4.xlsx-Sheet2-Unnamed_6
Genes (12): ACAN, COL2A1, SOX5, COL10A1, SOX9, LPL, SOX6, PTPRC, CD34, RUNX2, FABP4, COL1A2
